Paper: PMC9357191 (part 5 of 28)
Source: Rummagene, which extracts columns of genes from supplementary tables. Genes are given as human symbols even where the study used another organism, and not in the table's order.

Column: cir-22-0040_supplementary_tables_s1-s7_suppst1-7.xlsx-Supplementary_Table_S3-Unnamed_31
Caption: Click here for additional data file
Genes (535): GEN1, FGFR3, CCDC71L, TGFB3, SNRPF, HOXB1, EHD4, GZMB, TXNDC16, RSU1, APBA2, CMC1, MX1, ACTN2, PAPSS2, LRRC49, GSKIP, GCA, SLC3A2, OARD1, RSPH3, TNFRSF13B, CENPP, RFC5, MEGF9, UBE2F, CCDC91, ITM2A, METTL27, SSPN, ORC6, PRND, RIPOR2, LSM4, PSMD8, SLC20A1, RPL5, ANAPC5, NRGN, ADAMTS9, BCL9, RNF144A, CARMIL1, HSP90B1, MANF, ZBP1, RIGI, SLC25A25, EOMES, MRPL17, GPR68, MED31, DYNLT3, CRLS1, APOBEC3G, ACTR1B, S100A10, BRD9, EPDR1, ARSJ, CACNG4, ACSL1, RILPL1, NSUN2, RASA4, GLUD1, RNF128, PARP3, SPIDR, GNG12, TAX1BP1, MUC2, CYB5R1, CD5, TM9SF4, HLA-DRB5, THBS4, ANXA8, RPL37, SPHK1, CCDC51, RASD2, CKAP2L, OR2F1, SNAPC5, MTHFS, PSENEN, B3GALNT2, SLC6A19, LRP10, TMEM38B, EMC1, F2R, SDK2, FBXO33, PLEKHA1, CPEB3, TSPAN33, UNC119, S1PR5, RBPJ, ARHGEF3, PANX1, NRP2, SREK1, MYC, PLCG2, GPR4, CRTAP, SNX14, ITPR1, TMEM131L, KLB, LRFN1, USP38, TAF13, PGK1, KCNQ5, CD55, CCNA2, PLEKHA2, PCDHB1, TTC28, REXO2, DOK7, FOXN3, HAT1, CERK, PABPC1, LGALS1, CCR4, INPP5K, ABHD1, EPSTI1, SPSB1, LSM12, MPHOSPH9, FBXW12, ZNF839, DTX1, CDC42SE2, TET1, RAPGEF3, SEMA4A, NFATC2IP, LEPROT, KLF6, IDH2, RGPD5, GRK5, CD27, UBE2K, BUD13, PI4K2A, PTPN12, PGM2, IER5, CD244, PRKCA, RASGEF1B, KCNAB2, PARD6G, FAS, TCL1A, GABARAPL1, IFT172, TRMT10C, HDLBP, SELL, LRRN3, CCDC152, TAOK3, RNF25, ARMCX5, SUOX, GPR180, PAXX, TEX14, EPS8, PLXNC1, ARID5A, TIRAP, SHF, MRPL43, SMO, MYL12A, PHF11, S1PR4, AURKB, TCF4, CD58, ENO2, LEF1, MEF2C, BATF3, NSG2, GPN2, EXT1, CSGALNACT2, ACP3, RPS9, ARHGAP28, PKNOX1, PSIP1, FAM107B, PLCD3, TROAP, CD38, IPO8, CHEK2, IL18R1, ABTB1, EXO1, GET4, SF3A2, BHLHE40, DHX58, TMEM214, GSR, DCDC2, NME7, TRAPPC10, CTSS, LSM3, LTF, RAB19, SPATS2L, ILF3, TTC39B, NKG7, CARD10, SERPINA3, SLC5A3, SPC25, TRIM21, ATAD3A, CD2BP2, E2F2, CD47, NLRC5, SENP2, POFUT4, DENND11, MPL, PMS1, MYO7B, IRF5, CFL1, PDCD1LG2, ATXN3, AP1M1, THBS1, PPP2R5D, ANXA13, DHRS3, KIR2DL5A, EMP1, HLA-DRA, APMAP, NAGS, HARS1, GMCL1, MED12, RCBTB2, PRKACB, ACTL6B, SLC12A6, ADAR, CDC42EP2, PLK4, ABCD3, FOXO3, PLPP1, CCT4, ANXA1, ZSCAN5B, GSTK1, TMCC1, UGT2B17, RWDD2A, LSS, SPOUT1, NCOA2, CALML5, MRC2, IFITM2, TNFRSF21, HK2, TPX2, VEGFD, RPS6KA1, DAGLB, PSPC1, NRXN2, AQP4, STOM, CC2D2A, ENO3, IRAK1, PTCD2, RALA, PLAC8, PKNOX2, TTC39C, SPON1, CTSA, NARS2, IRGM, GNLY, NCBP1, ING3, PITPNM2, CD69, RAB37, PCOLCE2, RABEPK, DTD2, C1QB, TBCC, UBAC2, COX5A, GPATCH1, S100A6, CDKN1A, EEA1, STAT4, SUMO3, APOC4, CD83, LGI2, NEU2, SUDS3, ZDHHC9, PRDM1, PCID2, PTPRCAP, LDHD, ARHGEF40, CMAS, POMC, SOD1, FTH1, SLC25A36, PCBD2, CCR2, FCRLA, TOPBP1, GLCE, BRAT1, TRAPPC2, ZEB1, FCGR2A, IRF4, ZFPM2, MARCKSL1, SEMA3C, STS, TIAM1, SIRT1, CD247, EYA2, C12orf75, INO80E, CHML, TM6SF2, SLC37A1, ANXA11, NUCB1, NCF2, RPS14, BCL3, CDK2, NQO1, BIVM, SERPINB2, ACYP2, PPDPF, TMEM171, NAA20, WNK1, DNAJB11, ANKRD17, HOOK1, KHNYN, CRK, CD74, UQCRQ, CCR9, KDM7A, RAPGEF4, GALNT2, PTGR2, HMGB3, ZNF629, TMEM37, MEFV, DEPTOR, PLEKHF1, CNTRL, IRF1, NOD1, EBP, NANP, SCML1, FBLN5, CDCA7L, KLK10, COG3, FCHO2, CLEC10A, TMC7, EHBP1L1, FSCN2, AQP5, GNPAT, ANKS3, ADGRG1, AMIGO2, TUBB2B, PIK3IP1, ZNF546, EBI3, PGAM1, RALGAPA1, RBM6, ZNF516, PEA15, E4F1, PRRT3, HEATR9, SARAF, MYL6, YIF1B, TYR, ATP5PF, ACY1, DECR1, ACVR1C, NEDD4L, RIN2, IFIH1, CNST, SHMT1, NOTCH3, XPC, SNAP47, ARAP1, CCR5, APOD, LMAN2L, TFEC, LMNA, DLAT, GNL2, NDUFB3, RXRG, VAV3, MPPED2, SMIM3, GALNT11, PSMB8, CD22, LAMTOR1, YES1, FAM177A1, CORO1A, RBBP5, OAS3, MRPL24, ANP32B, TRIM25, OSER1, ITM2C, VPS53, TRPM6, SCOC, CAMKK2, CNN3, AHNAK, ASF1B, KIF1B, IRGQ, PPP2R5A, PLEKHG7, NRBF2, AFF4, CPT1A, MYBL1, CADM1, NCBP2, CCDC112, MEX3B, RTN2, FOS, MANSC1, TUBA4A, PPIA, PLPP2, ZNF707, ST18, SF3B3, ADCK1, SNAPC2, SNX2, KPNA4, DESI1, RPS8, MYADM, FKBP1A, PRIM1, PER3, SYNE2, TRAPPC6A, TIMM8B, MLF2, KIAA0319L, TAGAP, VMA21, HYAL3, TNFSF9, ZSWIM8, GPD2, CFAP298, CD48, ZNF14, RALGDS, SERPINB4, FAM3C, KCNK1, SATB1, MALT1, CDC25B, COX6B1, XRN1, GCAT

Column: cir-22-0040_supplementary_tables_s1-s7_suppst1-7.xlsx-Supplementary_Table_S3-Unnamed_32
Caption: Click here for additional data file
Genes (526): NAP1L1, GPBP1L1, ITGAV, MYO10, NDUFS2, TMEM259, ELMOD3, TNFSF8, TMX1, C19orf12, PACS2, PSMD12, ZNF691, SLC40A1, TIMM21, KIF14, KLHL6, KHDRBS1, BUD23, AMOTL2, SOD2, APIP, CLCA4, CYB5A, CSAD, TDRD7, GRB10, ASXL2, CD82, CCDC85B, ASB15, SELP, PRPS2, PEX13, ZWILCH, DYNLT1, MAP2K1, PTPRJ, TIAM1, ALDH1B1, ARIH1, UBE2S, RFC4, PCM1, SYNE2, NIBAN2, IFT27, PPP1R15A, GNPTG, IFIT1, ABHD5, LEF1, NEFH, RPGRIP1, CYTH3, ZNRF2, SETD4, DHX38, SAMD10, RBM12B, HAP1, PEA15, GLRX, KDM4C, ARL4C, LCP2, GOLGA7B, GZMA, ATP5PF, KLF2, C19orf33, GABARAPL1, PPP4R3A, SOAT2, MDM2, RABGAP1, P4HA1, GOLGA1, RFX3, ZNF286A, GBE1, MEOX1, C1orf54, ANXA5, HLA-G, CXorf51A, DAPK2, ACTN2, FOLR1, CORO7, GOLGA7, IRF9, SPINT2, REV1, S100A11, NDUFAF4, PMPCA, COXFA4, CENPA, CAMK1D, MYBPC2, SF3A3, MDK, PDCD4, TMEM14C, NAPA, MARCKS, LMNA, VWA5A, NOP53, ARHGEF6, EPHA4, INO80E, PTGIR, CX3CR1, UBR5, CBLC, ITGA4, MPP1, RPL28, ITGB2, GPD2, AHSP, SELENOP, PRKX, ATP5MF, PTPN12, OLR1, TNFRSF10C, ATP8B1, GLRX3, METTL27, HMG20B, SEMA4D, CENPI, IL2RB, SELL, MSH6, SMAD7, SPINK2, ZNF821, FAM107B, PITHD1, DDX60, ZNF496, ACAT2, FDPS, PURB, FASLG, PLXNC1, CTPS1, ALDH18A1, B3GNT2, EMP2, KCTD11, CENPN, TNIP2, ATP8B4, CYP2C18, BPGM, RAPGEF1, ANKRD40CL, AKAP10, ERP29, CCDC9B, BLVRA, NLRP5, ARHGAP18, GBP2, PSMC3, ZNF514, GPN2, MRPL33, PAQR8, ACTB, CHMP1B, SAPCD1, PSMD6, MRPS35, CARNMT1, TNF, KIAA0319L, ITGA2, FOXA2, PRELID3A, VCAM1, UBE2L6, ACVR2B, CYP27B1, RPS19, MTHFD1L, FAS, PLCXD2, MRPL11, JMY, CERS6, EXOSC8, TMEM115, TRMT2A, ACTC1, SPATA13, UAP1, DOHH, CYRIA, FBP1, METTL15, ARSK, RAD50, GRN, WIPF1, SUPT4H1, SP140, CDC20, ADAT3, ROR1, ZC3H12D, DMXL2, NEUROG1, NR3C1, PRKAR2A, PLA2G12A, INPP5K, CLCF1, NAA25, ITGB1, UBE2J2, MYO1H, HK2, SLC39A4, KRTAP9-8, KCNMA1, CCRL2, ADPRH, ALDH9A1, TMEM230, NDUFAF7, BEST1, NRIP1, SFTPC, PDE4B, DERA, ENDOG, LUC7L3, PLD3, NOL4L, TSTD2, NAB2, PDLIM2, MLLT10, LGALS3, BCL2, PIP5K1A, SORBS3, JPH4, NOP16, RALGAPA2, PBXIP1, WWC2, SEC13, DHRS3, SLC6A19, GCG, BMP2K, TNFAIP2, GALK1, FUT7, H2AC6, IL4R, DUSP6, ID2, GADD45B, MYL11, RGS7, ADCY9, TIMM9, EBF2, TRPV2, FBLN2, RAD1, WASF2, NUMB, SNRPD1, CATSPERD, SYNGR2, FBXL8, IL17A, MN1, GPR75, GABPA, PGD, ZNF331, PTPRO, PLA2G5, ELL2, KLHL36, FRG1, TNP2, SPG21, VIPR1, SLC30A4, CD8B, EZH2, ANKH, IL7R, PLSCR1, TENT4A, ZWINT, CMPK2, SNCB, NFE2L2, AHCYL2, LARS1, MIB1, LRWD1, TUBGCP6, TAX1BP1, H2AZ1, ZC3HAV1, MED14, CYP27A1, CNGA1, PLEKHB2, SLC43A3, VAMP1, ESYT2, ATP5IF1, PSMB9, ITCH, HELZ, MEN1, SETD5, GIMAP4, GLG1, ANAPC7, CGGBP1, KLHDC8A, CENPU, SLC35A4, AURKB, RGS10, PBX2, EBF1, DRC12, IL2RG, NCF2, MT1E, LYL1, GPHN, LRRC19, FCMR, SLC50A1, CCR7, SARNP, CYP19A1, CD9, REPS1, DPY19L4, CRIM1, CSK, SLC7A6, RGPD5, CCDC34, CTSH, KMO, ZFP36L1, NEDD4L, TRIM37, LAPTM4B, TLR4, KRT2, IGFBP3, OPHN1, ALOX5AP, STX17, APLP2, RPL5, CD72, TMA7, HUWE1, VWA1, CAMSAP2, ARHGAP33, ABRAXAS2, MED1, DIP2A, METAP1, DEPP1, ATM, FHL3, TMOD3, RNF24, NCAPD3, FCGR2B, WARS1, GET3, CSTPP1, JUN, SLAMF7, HBS1L, HOXA2, B3GALT2, EPHX1, NPTX1, CNTNAP3, MAD2L1, LSM1, NFAT5, SNX15, RAB33A, PTMS, COQ8B, UBE2H, FBP2, IL4I1, KMT5A, PIGH, FOSB, NAA38, ACD, HMGN2, ESYT1, ISYNA1, ELOVL6, TIMM8B, BICD2, ST6GAL1, EIF2AK4, HNRNPA1, SATL1, DEDD2, RABGAP1L, SLC20A1, CD74, RFC5, PSMA5, EFHD2, TRIM68, UHRF1, SORD, UBE2F, TNS3, CSF2RB, SLC25A53, XRCC5, KRT20, SPATA6, LIPG, FAM114A1, TMED2, PRKCZ, SMARCA2, PPP3CB, PER2, CARS1, EPB41, STAM, ARSI, TCF19, TMEM212, ACCS, GFI1B, TMPO, VIRMA, SIAH1, ADNP2, HLA-F, SUV39H1, RPS3A, FLI1, UGT2B4, TAB3, C16orf86, AGER, BCL6, EIF2B5, AURKA, FRAT1, LHCGR, SMPDL3B, SLC11A2, TMPRSS3, CCDC126, TTC9C, STRBP, ARID1A, BCL11A, ZNF135, ICA1, CBX5, MAGED1, HMGA1, ACSL3, CDCA4, PAXBP1, GSR, RAB29, GRK2, BIRC3, LMO4, AQP9, VAT1, EHHADH, PBX1, CD7, STAT1, RPL13, LXN, YJU2, NR4A2, PFKFB3, ZNHIT1, ASF1B, TAPBP, C1orf21, PPP2R3B, PRKRA, BDH2, SNX11, ENTPD3, TASL, NDUFA1, MRPL21, C3AR1, HMOX2, COMMD10, SIGLEC1

Column: cir-22-0040_supplementary_tables_s1-s7_suppst1-7.xlsx-Supplementary_Table_S3-Unnamed_33
Caption: Click here for additional data file
Genes (536): LPXN, CD2, SLC1A2, LRTM2, SNX10, LSS, GALNT10, ANXA1, A2M, PPIA, SLX9, RECQL, TRIM21, ANGPT1, IL6R, SH2D2A, ALDH1L1, CERS6, MED18, EXO1, RPL30, SLC48A1, SSTR2, ARHGAP21, FBXO21, SAT1, ERH, FCGBP, PSEN2, BAZ2B, BTBD16, INO80D, ZNF157, IFITM3, TTC39C, PSMA5, PLEKHA6, MOSPD2, SCTR, OSM, TBC1D31, ABHD5, SLCO2B1, FIBP, SECISBP2L, FBP1, NDUFAF4, DCD, EOMES, GNB4, MAP3K7, SSH2, CHD1, NDUFA13, CX3CR1, USP18, NUDCD3, MTX2, SOX2, ZDHHC20, CSNK1G3, RCN3, PSMC3IP, PLEKHG1, SPOUT1, KLRC3, MED12, SARAF, CPSF7, ESYT1, TNNI3, TDP2, UPK1B, PHF20, REPIN1, UROD, IL1R2, CD69, KIT, SPACA3, GLRX, SLC18A3, MST1R, PBK, MAN1C1, MAP3K2, JADE1, CNTD1, ARHGAP25, PDE3A, ATF5, TCF4, CD1C, KLRD1, SLC25A4, ALDH3A1, RPL11, PRRC2C, KLK8, BCL2A1, YBX3, TYSND1, NECAB3, PAK1, PLCG1, SEMA4C, RNF14, TDRP, MRPL27, WDR76, PARP8, ATF6, RPL6, CCR7, SMOC1, UTP6, MAPRE2, ZDHHC13, ITGA4, ZC3H12A, H2AX, CNN3, CCT6B, ART3, FAM241A, PLAUR, LALBA, RWDD4, SNAPC2, TACC3, CYC1, CAPRIN2, MICALL1, PAPSS2, TTI1, WEE1, TRAT1, HVCN1, TYROBP, ISG20, PLSCR1, GPN1, LUC7L, MCM3, DENND2D, SPARCL1, EEF2K, ELOVL4, KLRC2, CD8A, ITPRIPL2, SATB1, PKN3, MGAT4A, MTHFD2L, PYROXD1, NOL10, BTG1, RCAN3, TXNDC12, TAF9, LAMTOR4, HLA-DRB5, SGCB, NRK, SLC37A3, PGAP6, CTSD, DEPDC1B, NCAPG, FEM1B, NAMPT, NCF4, WNT9B, ANKRD37, BAG4, KLHL4, CCNDBP1, SRPK2, MCOLN2, AHNAK, ASPM, NTNG1, SMIM3, STAT5A, GZMH, PIP4K2A, CENPE, GPIHBP1, PSTK, KDM1B, ANXA4, CSF2RB, HOXB9, CPNE6, TMEM131L, HES1, SLC27A3, ZNF213, CLIC4, HROB, LRRC4C, ARHGAP9, PITX1, C2orf76, TRAPPC9, RBL1, LIG1, BATF, FAR1, MBLAC2, VIPR1, IGFLR1, LMCD1, NUSAP1, RASGRP2, HK2, PPIE, PGLYRP2, ZNF124, OSBPL5, HMBS, DPY19L1, NKD1, FMO5, PARK7, ALDH2, AGO2, POMP, LIX1, PFN1, KBTBD13, BABAM1, CPNE1, TNIP1, RHOQ, SEC14L1, PRRG4, GZMA, KDM5B, RFXANK, ATRAID, ZBBX, MBTD1, TOP2A, PRDX2, ANO10, THBS1, DGKA, PUS3, CARMIL2, SNTA1, BRF2, PPY, RFLNB, DDHD2, NEU1, ARHGAP45, KIF22, HNRNPA0, HAT1, CD9, TIAM1, GIMAP4, SEMA4F, GLTP, BLM, PSG2, KEAP1, LSM4, TOM1, NELFCD, TMEM168, JADE2, NANS, MYO1E, INTS3, ANGEL2, ANKH, TAF11, GYG1, MCRIP2, ARL4A, HNRNPLL, MAP3K8, MBD1, SQLE, RAD54L, CHID1, CCL5, SHE, ST8SIA1, LTB, TRA, FARP2, ANLN, ARMC1, NECAP1, IFI35, TASL, ST14, NFIC, KCNE5, PDE5A, LMO4, NR4A3, HDAC11, SULT1A1, SMAGP, CDH1, ESRRA, NGLY1, MUC4, CHKA, CARM1, ACER3, TK1, EMP3, DDX28, OTULINL, SYTL4, ADAM8, OR7C1, PECAM1, RPGR, TGIF2, UFL1, PLXND1, JMJD1C, NKPD1, NLRP3, PCNX2, CD40LG, LRRC8A, SFN, STX7, HDAC8, EPS15L1, ZFAND5, KAT2B, IQGAP1, OTUD4, MAN2B1, CCN5, SCN7A, SLC1A5, GRIK1, FYN, SC5D, STKLD1, DOHH, RPS6, RAP2A, RIN2, PARP9, MNAT1, TDRKH, RFC2, DUSP3, CD38, LIMK2, SIAH2, TYMS, FKBP3, SNRNP27, ZNF331, GAN, JMJD6, RAD50, NELL2, HAVCR1, YBX1, MORC2, RELT, S1PR1, IDO1, UBL7, DDX21, PTPRE, COMTD1, STT3A, AAMP, RAG1, RGS6, ATP8B4, ASB4, RUSF1, RNF128, RBMXL1, TCF7, BCL9L, GCNT1, PAWR, TGDS, C2, TSPAN7, UBALD2, BRAP, HACL1, EIF3C, BCAP31, CD1D, SIAH1, INPP5A, TEX264, PARPBP, AKAP8, PRSS8, LYRM2, CLK1, G6PD, KLRG1, SHOC2, SMC5, BAG1, MT2A, TUFM, STK32B, PRDM1, YJU2, SKIDA1, XPO5, ALDH5A1, GNPAT, TREM1, IL10, IRF1, RASA1, IDNK, UBE2L3, PARP11, CTSC, RAB33B, CREBL2, LYL1, ITGAX, LRRC2, PLEK, GFUS, AGPAT4, CRELD2, GJB6, GPD1L, CXCL1, KLHL9, DAPP1, GPM6B, MEF2C, TMEM106B, NOP53, SQOR, BTF3, SMAD1, DYNLT3, CKS1B, CNOT6L, ADRB1, MYO1F, CLSTN1, OAS2, CA5B, RAP2B, GCM2, F2R, IL6, SYNPO, COL6A2, APOE, INHBB, EEF1A1, SH3PXD2A, CD28, CHD8, HSPA1B, NFKB1, TOX, KLF7, STK24, ZNF394, RBM38, PROZ, NUDT5, SERPINB11, DDX55, SLC5A2, ODC1, RNF125, ARFIP2, CHCHD7, KRT31, ARPC5, STXBP2, RIMBP2, STAT2, PSMC6, PTDSS1, LY6D, FOLH1, MRPS17, NRP1, PTMS, ZBTB18, RRBP1, DOT1L, TAF9B, PTPN6, SECTM1, LCP1, CA13, FAM117B, LRP5, FILIP1, OVGP1, TRIM35, DNAJC10, SLFN5, RPLP2, GAP43, TUBB3, BNIP3L, NIT2, SIRT7, ADAM9, STAMBPL1, FGL2, ATP6AP1, SALL3, RPL19, CD3D, FAM216B, TUBB2B, ZNF844, SFXN4, STK32C, GTF2F1, ETNK1

Column: cir-22-0040_supplementary_tables_s1-s7_suppst1-7.xlsx-Supplementary_Table_S3-Unnamed_34
Caption: Click here for additional data file
Genes (532): MYL6, MGAT4B, UTP25, NFIL3, ETFBKMT, RABEP2, RGCC, CYP2S1, CXCR5, STMN1, JUNB, KPTN, TIMM13, GID4, TK1, GLDC, MTLN, TEP1, CXCL13, HLA-G, AAR2, GOLGA5, SYNCRIP, MPP1, NDUFA7, TLE6, TMEM14A, PPP3CA, ABCA3, HPCAL1, UFSP2, UBAC2, BYSL, PEDS1, CCNF, TET1, KCNK16, CD200, BABAM1, CDHR1, POLE2, DSN1, PTPRN2, PPP4R3B, DGKA, ANKMY2, RAF1, MAMLD1, THYN1, CBX4, DTX1, PDE3B, BCL2A1, PRAG1, UNC5CL, TPH2, CRIP2, WASF1, AUTS2, PLCB3, SLC11A2, RPA3, PPRC1, LSM5, ARHGAP17, C19orf12, CLRN3, KCNV1, MCFD2, AZI2, MYLK, LATS2, PXMP2, SATL1, PIP4P1, TSLIG3A, EVA1B, ST3GAL5, GPATCH1, IRF5, SERPINB6, UQCRQ, PARD6G, HNRNPDL, HEYL, GCOM1, ACSL5, CLTA, ANAPC1, IFRD1, SLC30A5, HECA, DFFA, THEMIS, CYLD, RPL22, GIMAP4, ST8SIA1, ZNF710, ARMCX2, HMGB2, HLA-DOA, ELMOD3, MEGF6, ADAM8, CTNNA1, EPB41L2, LGALS1, POLH, LALBA, WDR26, KAZN, SERPINE1, POU2F2, FAM89B, SGMS1, TRIO, SMAD1, IFITM3, DUSP6, ARID3B, PNPO, PEX5, DPYSL4, ELOVL6, CD7, ESCO2, ALX3, PDK3, CCL11, SRGAP2, YBX3, SLC52A3, USP3, ZFAND2A, KLF7, CST7, CXCL9, UQCR11, TUBB2A, JAK3, SMCO2, UBE2E1, SERBP1, TNFRSF13B, ORMDL3, SRRT, SSNA1, NDUFC1, LPIN2, OSM, DAP, MPPE1, FEZ2, MIMS1, SYNRG, NPAT, PCNX1, EIF3B, SEC63, GSAP, FARP1, HSPD1, FGL2, PSMD7, MS4A1, NAAA, ELL2, SERINC3, PSME1, NHSL2, SPRY2, NPC2, NECAB3, RAB18, EDAR, GPR183, EVI2A, RTN4RL1, TIMM10, INTS6, S100A8, GRK6, ZNF662, RBM47, YPEL3, APPL2, GCH1, ALOX5AP, TSPAN2, CLMB, FAM110C, SLC35E1, CENPQ, CSF3, KCTD6, SURF4, SOX4, PKP1, YEATS4, ANXA2, PRPF31, AVPR2, TUBA1A, MAL, HEXIM2, FERMT3, ATP6V0D1, CCN6, C9, TBC1D14, ACSBG1, NPC1, SEC23B, HEBP1, EIF3I, TRIM56, FAM162A, LBR, FAM53C, MOXD1, PPP2R5D, UBL3, ZNRD2, IFNG, TSC22D2, NUDT19, NFKBIA, AFG2B, MAP7, SPC25, GCNT4, S100A12, KAZALD1, SOX12, TAF8, GRM2, WT1, LOC730098, CRABP2, VWC2L, RPS29, TCEA2, TRADD, TJAP1, LIPA, NFASC, CDCA3, WHAMM, PLAU, NXF1, DPPA3, HBEGF, ACADVL, ASIC3, CHCHD6, MPPED1, HCST, CYP2A6, MEIS1, VAV3, BID, IPCEF1, CEBPZ, COA5, ATP6V0C, MYSM1, ATG2A, TCP10L, CBX2, PDK2, SRSF12, TBC1D20, VDR, BRIX1, VWF, RAP2B, STX7, HADHB, DMTN, CLSTN3, SWAP70, PANX1, RPL28, GRK1, PLD1, ERRFI1, TESK2, AKAP10, MYL4, PIGR, ROMO1, TP53INP1, GAS6, BCL7A, KRTAP8-1, LMO4, E2F8, KDM5B, PMCH, CTSV, HLA-DQB1, GPI, CDK6, TNIP3, CCDC77, ZNF226, IFNB1, TUBGCP4, GGA2, KIF23, PLEK, OVGP1, PHF21B, LRP8, RAP1GAP2, CRP, EPS8L2, STAU2, MAPK8IP2, CCNB1IP1, MAP3K7, BLK, IFT140, SPHK1, ENTPD1, PRR11, GMFG, HGD, ATRNL1, TNFRSF17, WNT7A, MAGED1, ANAPC5, DHFR, ISG15, RPL5, MFF, NT5C3A, SPRY1, NUCB2, CD52, CHST10, PABPN1, NSMAF, CSF1R, TRAPPC6A, TUG1, SFRP4, ACKR1, ISG20, TNFRSF1B, SMG6, L1CAM, SARAF, TPD52L2, C9orf152, GALNT2, CDKN3, LSM4, PSME3, HIBADH, PRKCE, STAG1, ADRB2, VDAC3, RPL3, DKK3, ANK1, FRAT1, IKBKE, FGFBP2, ALKBH7, TP53BP1, ESYT1, SURF2, DDR2, IL12A, PDZD11, BCOR, TIMM50, NLRC5, SLC1A4, OCRL, ZFP37, CD40, DMRTA1, RBM4B, BIRC5, EMP3, PLEKHA3, SLC27A5, IGFLR1, HMMR, TRPM6, NDUFS6, ITGAX, MACIR, GZMB, RDH12, PPT1, JAML, PSMA3, STAT5A, SLC7A6, DMBX1, HSH2D, CHD1, PYHIN1, RNF187, API5, PGK2, USP46, PRMT1, HPGD, CASP1, MYO1F, ACAD10, BST1, ZCCHC17, NDC1, SLC30A1, SGSM2, SNX18, MARVELD2, GUCY1B1, TCP1, PPM1G, CD8B, DOCK2, TOP2A, MAP1LC3A, GBGT1, ZMYM5, PGAM1, ARHGAP44, RIGI, SLC15A2, AMD1, GRN, RPL12, CKAP2, ULBP1, PTGER1, MRPL10, RSPH3, TNFSF10, CYP2B6, CD14, ARHGAP18, ACOT7, CCNA1, WASHC3, ST3GAL1, MCOLN2, RGL1, OGFR, CASP3, ZFPM2, CD38, IL4R, SPTSSA, EEPD1, ARFGAP3, KRTAP7-1, TUBD1, FAM117A, EFR3A, ARMC7, TGIF1, KHK, PRR13, GAPDHS, MFHAS1, GSN, DNAJC17, CDKN2A, CBX6, ARHGAP32, ZNF397, ANKRD12, PGK1, SLC23A2, SPP1, PTPN6, ITGA6, GPR137B, SNRPA1, ATP1B1, KLRG1, LRRC8A, PSMD6, PDPN, SLC22A23, FIGNL1, SNX10, ADRB1, ABCF3, BORA, RNASEH2B, APOBEC1, NAIP, NR1H3, DAPK1, IL10, ZFTRAF1, SUMF1, SLC16A5, LRBA, RNF150, MGA, RBPJ, TIAM1, SLCO2B1, DOK1, CHST8, RSPRY1, GBP5, SEMA5B, CALHM6, C3orf80, NSG2, ACTR3B, MARCKS, AIRIM, SRSF6, PGGHG, DUSP16, GAPDH, METTL18, PPFIBP2, EPCAM

Column: cir-22-0040_supplementary_tables_s1-s7_suppst1-7.xlsx-Supplementary_Table_S3-Unnamed_35
Caption: Click here for additional data file
Genes (510): SCML4, MOXD1, FRMD3, PIM3, CXCL10, BHLHE40, PGM1, ANKRD26, TRMT5, PTPRG, PLEKHM3, GRB7, SGK1, JDP2, STRN, UROC1, SLC30A6, SMPD1, NUP93, CFB, BCAT2, TACC3, SH2B3, DDX60L, ARL1, AAGAB, GLRX, SNTG1, PLAT, CLTA, RC3H1, LEF1, MAPRE3, GALNT2, GJC2, RAB8B, BOP1, TGFB3, TMEM31, SDF2, DROSHA, ZBTB6, HLA-DRA, PANK1, LRIT1, KIFC1, RIOX2, ZEB2, RHBDF1, BDH2, CPAP, WDR3, ENPP3, HDC, VPS37D, MPRIP, ZNF428, IFIT1, IL18BP, PDE4B, ID2, PLEKHA5, TRAK1, NKX2-5, KCNN4, FIGNL1, TRIP13, DENR, IFT80, ATP5IF1, FADS6, LARP4, PHPT1, ZBTB17, ALAS1, TSEN34, IQGAP2, SNX11, DENND4A, ZNF22, BCAP31, SLC27A4, RNF44, CBX7, FCER1G, PDRG1, DZIP3, ARPC3, TDRD6, PARS2, HEXA, SLFN5, SEC22A, DCPS, CEP120, TMEM177, EIF2B2, EGR2, RPF1, KDM1A, GPD1L, BIRC3, WDR7, NSG2, SREBF2, YWHAH, ZSWIM5, CCT8, DUSP1, SLC25A37, CSAD, PPA1, RPS18, CENATAC, RSPH9, STAT3, ANGPTL2, CENPL, LMNA, DIP2A, SDHAF1, NDUFA13, RAB33B, LSM2, NPM3, SLC25A30, CLTC, S1PR4, HOXC4, PTPRE, DAGLB, DKK2, HSDL2, RPL22, P2RY8, LASP1, FCRL1, FAM76B, PIGR, TCEANC2, AIRIM, MAPRE2, BUD13, B4GALT1, PRDM1, PTK2B, LONP2, MRPS30, CEP170, CBLB, ADGRG3, ATF6, CEP76, MBTPS1, RAD52, ZP2, HMX1, WSB1, BTLA, GNLY, SIRPG, HOXC5, FASLG, DNAAF10, BOLA2, BTG2, SPIN2A, MARCO, AKAP6, CD5, SH2D5, IL15, IFI35, ARHGAP35, TTC39C, WDR43, ARHGAP6, KLHDC8B, PAXX, TLE4, ID3, MEST, MCOLN2, CEP57, C10orf88, ZCCHC17, PRC1, LAD1, TRMU, DHRS3, LY6E, VTI1A, ZBTB25, ATP5PB, TIFAB, C1GALT1, UHRF1, SLC25A28, FAM156A, CZIB, PTX4, CABLES1, DDB2, ZNF449, SPG21, STARD10, RAB32, TRAF2, ESYT1, PTPRK, ANPEP, RPL7, LITAF, PWP2, CREB3L4, TMEM268, FZD1, TSPO, SIX5, CPNE6, ATP6V1E1, TCF12, NPC2, BRME1, RHOB, CASP9, NNMT, CXXC5, BRI3BP, SLC31A1, SEC11C, OVGP1, OGFOD1, FAU, SELL, SPIB, NCOA2, MCM7, DPPA2, PTCD1, GAN, LRRC42, TK1, CBFB, CXCL13, SMYD2, CNTFR, ARMCX1, FANCD2, SERHL2, USP21, SNX2, PLCB3, DARS2, SATB1, VPREB3, HK2, CCR9, TC2N, NDUFAF7, PJA1, SMC2, HMGCR, NDUFAF3, PPA2, AMIGO1, RPA1, LCLAT1, UBE2T, RECK, ANGPT2, SPATC1, MICOS10, RGN, MYC, CREB3L1, ITIH1, RWDD2B, PHF13, MLF1, PCARE, ZFP37, NCOA7, PRDX4, RNF166, GALNT9, IL6ST, NELFCD, TMEM165, ADAR, HK1, CYP19A1, CCSER2, TXLNA, TMPRSS15, EMILIN2, PDK1, GPR52, VPS37B, MBNL3, PPM1J, PPP3CA, PKP4, STAT2, UTP11, GPR68, COX5B, CARM1, FNDC3A, SELENOK, SSH1, S100A10, ABCA9, MYO1F, SCLY, MAML3, H2AC14, CSGALNACT2, CLMP, RAB27A, PLEKHO2, SMAP2, RHAG, ZNF467, TAF12, SLC66A3, AP3M2, PHTF2, MROH2B, ATG101, FGR, APBA2, PTPN6, GGT1, NEU1, C22orf42, SOCS6, TARP, DDX24, IL12A, LHPP, GZMA, PDLIM2, PYCARD, MACO1, AKR1B1, CCND2, RAMP1, LPIN1, SNX5, SORD, PDLIM7, ZNF679, MFSD1, PRSS23, PPP1R21, MAP1LC3A, PPAN, RASD2, CCL5, STARD7, TAS2R4, RBMS2, TRIB3, TMEM272, TMEM91, CHRNB1, DKKL1, SESN1, PTAFR, RGCC, ERP29, ANXA5, CAMTA2, CASP1, PWP1, GBP5, CEP55, DRAXIN, YJU2B, RPL23A, OGFRL1, HLA-DRB1, PLAAT2, MTHFD1, EML5, TBX1, TCF7, MSRB2, PAIP2B, GMFG, SPOCK2, GOT1, ANKRD28, ZNHIT3, C2CD5, BCL2L1, RPLP0, PSMB9, TLE1, MYBL2, LAPTM4A, LRP6, TEX38, PPM1K, UFC1, HSPD1, SAR1B, PBXIP1, TBCB, GSTM3, TOP2A, RPS6KA1, HLA-A, FRG1, STX3, ARMCX2, DNAJC4, ASB1, PHC1, PSMD12, CDC42EP3, AP1M1, IL33R, ABHD14A, UBFD1, H4C8, SQSTM1, GABRP, STEAP1, IMP4, FMO2, GALNT1, STXBP1, PI4KB, KLRC1, CPEB4, SLC7A8, TTC9B, MITD1, RAPGEF4, RACGAP1, RNH1, TRMT9B, VSX2, TIMELESS, NDUFB9, ATPAF1, STRAP, CALCRL, RBM4B, SNX16, GYG1, VILL, SIT1, ROCK1, DDX50, MITF, WDR13, UBE2G1, PTPRN2, AKR1E2, E2F8, SHLD1, ZNF148, LDB1, DUSP6, BBX, IFIT3, PYCR1, TBATA, BSG, TOMM20, PCTP, MAP3K5, TEAD3, F2RL3, RPL37A, METRNL, KIF20A, VCL, ITGAE, EEA1, TMEM41B, SCRN2, GYPC, NIPAL2, NOCT, YBX1, SFT2D3, SLC6A6, NFKB1, SEMA4A, TNFAIP3, MCL1, STK38L, NAPEPLD, SLC9A7, RNF213, PTPN4, HOXD13, CH25H, TPI1, GUCD1, SNUPN, ADAM19, MPP1, CD22, KCNJ8, FAM110B

Column: cir-22-0040_supplementary_tables_s1-s7_suppst1-7.xlsx-Supplementary_Table_S3-Unnamed_36
Caption: Click here for additional data file
Genes (532): ADPRM, NXF1, ITGAX, PEG3, NKX3-1, METTL27, CISH, FAM170A, NDUFS4, PGK1, EIF4EBP2, KIAA2013, SPRED3, MRPS34, FBXO5, MTHFD1, SYCN, NMNAT1, FKBP1B, DOCK7, VRTN, FRRS1, ICMT, LCK, ATXN1, PDE12, GPR132, EID1, UPB1, CD300A, NOP2, WASF2, RIPOR2, SV2A, STXBP2, C17orf100, RNF39, FNDC3B, KRT83, ALDH3A2, OAS2, HMGB2, PLA2G4F, ZSCAN2, SLC37A4, RACGAP1, SNCA, CLEC16A, HSD11B1, TBCD, NIPSNAP3A, MPC2, RANBP6, FAM135A, SLC26A5, NAAA, TEP1, EMP3, CDK1, EPB41L2, MUC17, CRYBG3, MYBPC3, VSIR, TANC1, NCALD, KLRF1, CYB5A, PTGER2, ICAM1, LDAF1, PRDX6, MYO1E, F7, GLG1, MYO6, CRISPLD1, PI4K2A, BLMH, COQ8B, SFXN3, SLC22A17, MTFMT, PRF1, ABCA3, HCLS1, AIMP2, GBF1, FKBP3, C12orf75, ANK3, UBA5, KLHDC10, PEX2, VDAC3, ARHGEF28, BIRC6, BCL9, RHOH, SP140, NETO2, UGCG, ROM1, B3GNT2, RGL4, GPNMB, FGR, MT-ND2, PIEZO1, CDH8, SNX15, VPS33B, NUSAP1, MITD1, CLYBL, CHRNE, ST6GAL1, MRPL17, S1PR1, ZNF347, APBB3, OAS1, CYP4F22, SMAGP, ZC3H7A, PTPRA, PYCARD, ODAD4, IFRD2, RASA3, ZNF169, TMEM134, C22orf39, BIRC5, SLC47A1, PLEKHM1, GOSR2, ANTXR1, FLNB, NMRK2, IL1RN, KANSL1L, MCFD2, EGLN3, LGALS1, NPY1R, PMP22, EIF3A, CYBC1, RPS11, WDR19, ETV5, ANXA2, MDFIC, DDX18, PHYHD1, ARID3B, SLAMF1, CNP, ERG28, GSK3B, TRIM27, XKR8, KCNE3, MYOF, SNRNP25, GINS1, SCAND1, ACTN1, ART4, CD63, LETM1, PHF1, P3H4, RAP1GAP, FBXW11, PKIB, GBP1, RAD50, RCN2, GPR25, CEP89, NELL2, TAOK3, GJB6, BATF3, ZNFX1, RNF19B, ARRB1, NMI, GTF2E2, CAMK2B, WDR33, ENTPD1, CHD9, GGH, JAM3, CKAP4, SH3D19, NR4A1, PGGHG, KCNN4, TOX2, PI15, CALU, MAN1A1, RNF167, NAT9, ARHGAP6, ATP13A2, GZMK, SLC9A9, TGDS, C9orf50, ATXN3L, POFUT2, HCN4, TCIRG1, LAIR1, LPGAT1, TNFRSF18, BACE1, CYTH3, ADCY5, SRD5A3, HGS, RNGTT, SLC52A3, SUN2, DEPDC7, MEGF9, RDH11, PTAFR, KIF20A, KCNK1, CCDC73, SF3B6, MYB, TUBA1A, ARL6IP4, P2RX2, CCDC171, ATF2, SCPEP1, SERTAD2, PCSK5, PDCD4, CCDC152, ISOC1, FJX1, CDCA5, HMGN3, SLC27A3, SWT1, KIAA0586, NCAPG, PDCL2, CRYL1, ATRN, AMIGO2, DCTN2, MRPL42, TBC1D15, TOMM6, NUP93, MFGE8, SERPINA10, ANAPC11, SH3PXD2A, USP18, MYCBP2, TMEM179B, CUBN, MSRA, PIGX, PTGER3, TNF, UXT, CPD, MAPK11, WWP1, MGA, SLC2A1, HAUS6, CDK17, PPIA, TIGIT, TMEM268, PLSCR1, FUT2, CENPW, JCHAIN, ZBTB7A, RASGEF1B, LRRC2, CD83, PCNX1, SIKE1, NAMPT, MTFR1L, MTDH, DIO2, PSMB4, RPS6KA4, HYLS1, RNF149, TBCE, UBAC2, CDK2AP2, TIAM1, ZNF574, LY9, CARD11, MAP2K5, HNRNPC, ALOXE3, RFLNB, CDC6, KGD4, AHRR, ARSK, GGA2, GALC, POLR3G, DDX60, IFNG, TYMS, EPS15, GZMM, STX12, RPS3A, TIMM22, FOLR2, SPC25, TMEM259, PGS1, MTOR, NPNT, CLIC4, AHNAK, ABCD1, TSPAN32, CNOT11, SELL, PLPP1, YWHAZ, TGFBR3, QNG1, INTS4, PLXND1, LGALS3, TMEM170A, SLC25A47, SULF2, JUND, CEMIP2, RAB30, C19orf12, APOE, CTSW, MRPS30, VSIG10L, TADA3, DSP, GABARAPL1, TES, EXOC7, DGCR8, TBXA2R, ANKRD22, EBI3, UBE2U, CHORDC1, TMEM167A, STIM1, ARHGEF17, ZSCAN12, SFMBT2, RRAGA, ZBTB10, RNF24, EML5, ZBTB38, LEPROTL1, HSDL2, SAR1A, IL4R, SPECC1, NUDT4, CCND3, DUSP16, ANAPC13, CUL3, SESN1, SRP14, STK32B, DPY19L4, KIR3DL1, ATF3, SYCE2, TGFB1, DAAM2, MICU3, SUMF1, CYP24A1, PAH, PDIA6, PSMD5, ISG15, ZFP30, UCHL5, HLA-E, EIF2B5, PAQR9, SPPL2B, MMD, LYZ, SERPINE1, PITPNC1, MCM2, UCKL1, HMGA1, CPSF4, HSPH1, GOSR1, DEGS2, RALGPS2, FAAP24, USP46, SYNGR2, GPC1, ZEB2, CDC14A, RAB33A, CYP3A4, NAB2, DEPP1, BIRC3, RFC1, PRSS12, UST, CRTAM, DDIT4, CLTC, RBM12, FUT7, TIMM29, PHEX, CCL7, PDE4D, MSC, PCBP3, ATP10A, RAB3GAP1, PRICKLE3, NEURL4, UQCR11, IL12A, CCT3, MBD3L2, MX2, RPL10, CIT, FCER1A, FYB1, PLCD1, ITGB7, FSTL1, SSBP4, TRIB1, ACIN1, PRMT2IP, PMEPA1, BBLN, PPP1R16A, SMARCB1, METTL18, CLASRP, FANCA, MFHAS1, RAB19, TWIST2, KDSR, AGMO, AURKAIP1, HEBP1, TMEM106C, PUM1, BRMS1, RMDN3, NIPSNAP2, CD9, MMADHC, LEF1, APP, NEU1, MAP7, ITSN1, CPEB3, LAMTOR3, PURA, GPR18, HBA2, RPS8, YARS1, NEK7, GMPPB, KIFC1, TBC1D2, COX6B2, BRCA2, SDR39U1, ALS2CL, LYPD4, ZNF358, CENPB, IZUMO1R, TRADD, RPS6KA2, LIPA, CXCR4, ADGRG1, MCOLN2, APLP2, BCAT2, ADCY10, MAP3K8, STAMBPL1, G6PC3, ACADSB, DSC1, COBLL1

Column: cir-22-0040_supplementary_tables_s1-s7_suppst1-7.xlsx-Supplementary_Table_S3-Unnamed_37
Caption: Click here for additional data file
Genes (526): VPS28, VPS54, ADAM28, TMEM181, MAST4, EPOR, SERPING1, SLC16A10, COXFA4, TAOK3, DNMT3A, SPG7, PCSK7, MYCL, SSH2, GTF2F2, CMPK1, PKN1, SLC44A1, STRBP, FCRL3, LPXN, MAN2A2, ZNF287, FNTB, GZMK, SLC39A2, BZW2, OSBPL5, RGS3, ETS1, CTSW, CENPF, LAPTM5, LGALS3, PLXDC1, ADAT2, BCL9, PTPRD, PECAM1, SNTB1, DNAAF1, ALB, SLC14A1, PRPF19, PTPN18, HADH, KAZN, TCF25, COASY, UBE2S, LSM5, SPI1, AVPR1A, VANGL1, MAN2B1, RIPPLY3, SH3RF2, VPS8, MBNL3, SGIP1, PTGIS, TMEM120A, S100A4, STAT2, GSDME, SATB1, IPCEF1, LETM1, PRDX2, ANKS3, WDR43, NEDD4L, GZMH, CCNB2, SIRT1, IL22RA1, MRPS34, ABHD17B, C3orf38, CC2D2A, TOP2A, CENPQ, CNOT6L, BFAR, EBNA1BP2, NDE1, ETFBKMT, SERPINF1, TNF, GPNMB, PRKCA, CASP7, SPA17, CDC27, CCR2, TRAM1, ARL8B, FOXO1, ETV5, GSAP, ATP6V0B, COTL1, DAB2, EXTL1, NHERF1, KIF1C, RPA1, SWAP70, CTNNA1, NAF1, KAT2A, CADM3, TMPRSS13, SPNS1, C8orf58, SDHAF2, CDK12, ARHGAP21, KRT76, SAR1B, ZNF671, KLRC2, NDUFA10, LHCGR, ZBTB9, C1S, LMTK1, SNRK, SIAH1, DNA2, OASL, ZBTB38, SPATA25, CCDC34, CLPX, MATK, GHSR, C5orf34, OAS2, CBR3, ZCWPW2, ITGAM, ATP6V0E1, PDS5B, H4C8, PLSCR3, VPS13A, ADGRA3, PSME1, PAK4, PITPNA, KLHDC8B, LGALS1, ZYX, LASP1, ACP5, KLF17, ACTN1, NDUFAF4, LDAH, ITGA6, CD2AP, SPR, NAIF1, MUC20, RASA1, CAPN15, LENG9, NREP, CCDC174, BTG3, LTB, GPM6A, BAZ1B, CENATAC, NOCT, RLIG1, HSD3B7, VMA21, ONECUT1, MYOZ1, PPP1R21, VKORC1, MTURN, ANGPT4, LSM4, RNF19A, YARS1, BBS1, ELP1, UBXN6, OCM2, KPNA2, RETREG1, PGRMC1, TPCN2, CDC25C, INO80D, PIAS3, CDK5R1, RPS6KC1, GCH1, WDR5B, PTBP3, BEND3, ESYT1, DHRS3, UBB, WDR7, ITPR3, IDI1, IKBKE, SPINK4, TDRP, RBM19, AKAP3, RAB11FIP2, NIPA1, DLGAP5, RGS10, CD79A, CTR9, RGS2, TSHB, CHRAC1, PKIA, POU2AF1, AQR, TNFSF11, CD8A, MAG, UBE2T, HIVEP3, SFMBT2, ITGAL, CYP2A6, FKBP4, PTPN7, RFLNB, TTC3, GPR132, PMVK, UBE2C, SRPK3, MDFIC, NDRG2, TSPAN6, IFI30, ARHGAP15, MYD88, TSPYL2, DCPH1, LPCAT2, PDZK1IP1, LAMTOR1, FBXO34, AKR1B10, TATDN3, APBB1IP, SMAGP, NPTX1, ATF3, GALNT6, ICOS, EXOSC5, ODC1, LRRTM1, EQTN, SBNO1, CMTM5, INPP1, NLK, RPS8, YPEL2, CD96, PARP12, UBE2E3, ZNF394, TNRC6B, RANBP1, CDK2AP2, COQ10A, DVL1, ZCCHC2, DDX28, ATAD2, SEMA6B, NCF2, TARDBP, OSBPL11, SPATA24, XCL1, MEN1, UIMC1, CD86, GCN1, CCDC86, CFAP43, SERPINA1, SLAMF7, PWP1, KIF21B, SURF4, SMAD3, HDGF, ADAM8, LATS1, PDIA4, CTSO, PLK4, MAPK1, IPO7, TRIM2, BTG1, KCNJ9, CX3CR1, IPO11, FIG4, HIP1, RETNLB, CLASRP, UAP1, UBE2J1, CAMK1D, VAV3, MFHAS1, PLEKHA1, ATG13, PPP2R5A, RBFA, MAPRE1, MAP2K5, TGM2, LUM, CSNK1E, BSDC1, CKAP2L, ITPRID2, SHPRH, IFNAR2, RALGPS2, IL15RA, ATXN1L, MAFK, KRTAP12-2, STK38, RAD51, HRG, SLC35B2, GCLC, EID1, HAVCR2, SNCA, NEU1, TPRG1L, PTPRM, TMEM45A, ABTB2, YES1, S100A6, GBP6, ZMYM3, NR2F1, MSN, SHLD1, SEMA3B, SGCB, PYGO1, RAB33B, SH3GL1, SLC30A3, ELL2, IDS, CSGALNACT2, PTGDR2, YJU2, POLR2I, ZC3H12C, FBXO42, ALDOA, NUAK1, MAN1C1, CCT8, ARHGAP31, SCN7A, KRT28, ARV1, CSRNP1, F2R, EMP1, CFP, HBM, ZDHHC5, HACD1, SETD2, CD4, ANXA2, NRP1, NOD1, S1PR1, EGR3, BMS1, ALG1, GSTT1, OPLAH, TCF7, GMNN, FBXO2, UBE2G2, STAG3, TLR1, TBC1D23, CSF1, MTMR10, HARS2, HSPA5, FAM149A, CCDC47, UTP3, DR1, TXN, MSRB1, IDH2, KCTD13, HYOU1, ADGRL1, YAP1, PCF11, INSIG1, PITPNB, CD274, CD160, CHORDC1, LYN, ZNF580, PI4K2A, C11orf24, MRPL51, CORO7, GALNT11, NSD3, TCAP, SPSB1, MRPL23, SERPINB9, RELCH, ENKD1, COL1A1, ATRNL1, DSP, SMAD1, MINDY2, WNT2, RPS25, ZNF528, MPC1, CCNC, IDUA, IRS2, FKBP7, MT2A, CREG1, CXXC5, UMPS, SLC6A4, SIRPA, ZFP64, DPH5, MRPL17, AAMDC, UAP1L1, GHRHR, FBXL17, CD37, RPS12, TRAPPC6A, ACTR3B, ZNF23, RAB21, SELENOP, TNNI2, CDK2, SLBP, DPP3, STX16, DNPH1, ALOX5AP, SLC12A7, NDUFA7, TRIP10, SAMD8, ATP8A1, ME2, POLR2M, NCLN, GSN, DIS3L, PCNA, FN3K, PPIP5K2, MAP3K4, PSPC1, PDK3, SRM, UPB1, RXRA, RSU1, TXLNG, RSRC1, PTPRH, MELK, DBT, ATXN1, VIPR2, CRTAM, NCOA4, SLC12A8, TLR2, PTPN13, DOCK5, IL32, TRAPPC14, HOOK1, ZNF799, EMP3
